Source: Rummagene, which extracts columns of genes from supplementary tables. Genes are given as human symbols even where the study used another organism, and not in the table's order.

Genes (2055): A2M A4GALT AAMP AASDHPPT ABCE1 ABI2 ABT1 ACADM ACBD6 ACOT13 ACP1 ACSL3 ACTA2 ACTG1 ACTR10 ADAM19 ADI1 ADIPOR1 ADISSP ADM ADRM1 ADSL ADSS2 AEN AGPAT2 AHCTF1 AHSA1 AIFM2 AIMP1 AKAP17A AKAP9 AKIP1 AKIRIN1 AKR7A2 ALDH1A1 ALDH9A1 ALDOA ALG14 ALG2 ALG3 ALKBH5 ALKBH7 AMZ2 ANAPC16 ANKH ANKRD12 ANKRD28 ANKRD37 ANKRD46 ANKRD65 ANP32B ANXA5 ANXA6 ANXA9 AOPEP AP3D1 APC APCDD1 APEX1 APH1A APLP1 APOBEC3B APOBEC3C APOD APOO ARF1 ARFGAP3 ARHGAP18 ARID4B ARID5B ARL1 ARL13B ARL2 ARL3 ARL4A ARL5B ARL6IP4 ARL6IP6 ARLN ARMC10 ARMCX2 ARMCX3 ARNT ARNT2 ARPC2 ARPC4 ARPC5 ARRDC3 ARSA ARV1 ASAP1 ASH1L ASH2L ASMTL ASNSD1 ASPSCR1 ASRGL1 ATF1 ATF2 ATF3 ATF4 ATF6 ATG101 ATG12 ATG3 ATIC ATP5F1A ATP5F1C ATP5F1D ATP5F1E ATP5MC2 ATP5MC3 ATP5PB ATP6V0B ATP6V1C1 ATP6V1E1 ATP6V1G1 ATPAF1 ATRAID ATXN10 AUH AURKAIP1 AZI2 AZIN1 B4GALT3 B4GALT7 B9D1 BABAM2 BAG2 BAG3 BAG4 BATF2 BAZ1A BAZ1B BAZ2B BBC3 BBLN BBX BCAS2 BCAS4 BCAT1 BCKDK BCL11A BCL2L13 BCL7B BCL9 BCLAF1 BDP1 BECN1 BET1 BLNK BLOC1S2 BLOC1S4 BLZF1 BMP7 BNIP3 BOD1 BOK BOLA1 BRD2 BRD3 BRI3BP BRIX1 BRK1 BRSK2 BSG BSPRY BTF3 BTF3L4 BTG1 BTG2 BUD23 BZW1 BZW2 C10orf67 C11orf58 C12orf57 C14orf119 C15orf61 C19orf25 C1QBP C1R C1orf122 C1orf52 C1orf56 C2orf69 C3orf70 C4BPA C6orf62 C8orf33 C8orf76 C9orf78 C9orf85 CAB39L CACHD1 CACYBP CADM1 CALD1 CALM1 CALU CAMLG CARD19 CAV1 CAVIN1 CBS CBX1 CBX4 CBX6 CBY1 CCDC107 CCDC110 CCDC174 CCDC186 CCDC28A CCDC59 CCDC8 CCDC80 CCDC88C CCDC90B CCN1 CCNB1IP1 CCND1 CCNG1 CCNH CCNI CCPG1 CCSER2 CCT2 CCT3 CCT4 CCT5 CCT6A CCT7 CCT8 CD2BP2 CD58 CD79A CD9 CD99 CDC123 CDC26 CDC42EP3 CDC73 CDIPT CDK4 CDK7 CDKN1A CEBPB CEBPD CEBPZ CEL CEP290 CEP350 CEP41 CEP57 CERCAM CERS2 CERS4 CERS6 CFAP210 CFAP36 CFAP68 CFAP97 CFD CFI CFL2 CGNL1 CGRRF1 CHCHD10 CHCHD2 CHCHD4 CHD1 CHD2 CHIC2 CHLSN CHMP1B CHMP2B CHMP4C CHN2 CHORDC1 CHPF CHRAC1 CHRNB1 CHST12 CHTOP CIB1 CIB2 CIBAR1 CINP CIRBP CIRSR CISD1 CISD2 CITED2 CKS1B CKS2 CLBA1 CLDN10 CLIC6 CLK1 CLMN CLN5 CLNS1A CLPP CLPS CLTA CLXN CMBL CMSS1 CMTM8 CNBP CNN2 CNN3 CNOT4 CNOT7 CNP CNPY2 CNTRL COA3 COA6 COA8 COBLL1 COL12A1 COL18A1 COL3A1 COL5A2 COL6A2 COL6A3 COL8A1 COL9A3 COLGALT2 COMMD3 COMMD5 COMMD6 COMT COPA COPE COPRS COPS2 COPS3 COPS4 COPS5 COPS6 COPS8 COPZ1 COQ10B COQ4 COQ7 COX20 COX7A2L COXFA4L2 CP CPA1 CPA2 CPA4 CPNE1 CPNE3 CPQ CRBN CRCP CREB3 CREBRF CREG1 CRELD2 CRIP1 CRIP2 CRIPT CRTAP CSGALNACT1 CSGALNACT2 CSNK1A1 CSRNP1 CSRP1 CST1 CTHRC1 CTNNAL1 CTNND2 CTSL CUZD1 CWC22 CWC25 CXXC5 CYB5D1 CYB5R1 CYC1 CYCS CYP20A1 CYP27A1 CYP4V2 CYRIB DAD1 DAP DAP3 DCAF13 DCN DCPS DCTN3 DCTPP1 DCUN1D5 DDIT3 DDOST DDT DDX1 DDX24 DDX39B DDX3Y DDX5 DDX50 DECR1 DEDD2 DENND10 DEPTOR DERL2 DESI2 DGUOK DHPS DHRS4L2 DHRS7 DHRSX DHX29 DHX36 DICER1 DIPK2A DIRAS3 DKK3 DKK4 DLGAP4 DLX4 DNAJA1 DNAJB1 DNAJB11 DNAJB2 DNAJB4 DNAJB6 DNAJB9 DNAJC10 DNAJC12 DNAJC25 DNAJC3 DNAJC30 DNAJC4 DNAJC8 DNAL4 DNALI1 DNPEP DNTTIP2 DOHH DOK7 DOLK DPEP1 DPH3 DPM1 DPP7 DPY30 DPYSL3 DRAM2 DRC9 DRG1 DSTN DUSP1 DUSP11 DUSP12 DUSP23 DYDC2 DYNC1I1 DYNC1I2 DYNC1LI1 DYNLL1 DYNLT2B E2F6 EAPP EBAG9 EBF1 EBNA1BP2 ECE2 ECH1 ECI2 ECSIT EDEM2 EDF1 EEF1A1 EEF1B2 EEF1D EEF1E1 EEF1G EEF2 EEF2KMT EFEMP2 EFNA2 EFNA4 EGFL7 EGLN1 EGLN3 EGR1 EGR2 EGR3 EID1 EIF1 EIF1AD EIF1AY EIF1B EIF2A EIF2AK2 EIF2S1 EIF2S3 EIF3D EIF3E EIF3F EIF3G EIF3H EIF3I EIF3J EIF3L EIF3M EIF4A1 EIF4A2 EIF4A3 EIF4E EIF4EBP1 EIF4H EIF5 EIPR1 ELAPOR2 ELF1 ELF5 ELOC EMC2 EMC3 EMC4 EMC6 EMC7 EMP3 EMX2 ENAH ENG ENSA ENTPD3 ENTPD8 ENTREP3 ENY2 EPAS1 EPC1 EPHX1 EPHX4 EPRS1 ERCC1 ERGIC3 ERH ERLEC1 ERO1B ERP27 ERP44 ERRFI1 ESCO1 ESD ETFRF1 ETV4 ETV5 EVA1A EXOSC1 EXOSC3 EXOSC4 EXOSC5 F12 F2R FAH FAIM FAM110B FAM120AOS FAM13A FAM162A FAM174C FAM204A FAM32A FAM3B FARP1 FARSB FBXO17 FBXO2 FBXO21 FBXO32 FBXO7 FBXO9 FBXW5 FDX1 FDXR FGF12 FGFR1 FGFR1OP2 FH FHL1 FIBCD1 FILIP1 FKBP11 FKBP3 FKBP7 FKBP9 FLAD1 FLOT1 FLRT2 FMNL2 FN1 FNDC3A FNTA FOS FOSB FOXA2 FOXC1 FRG1 FSIP2 FSTL3 FTH1 FTL FUBP1 FUCA2 FUNDC2 FXN FXR1 FXYD1 FYTTD1 FZD7 GABPB1 GADD45B GADD45G GADD45GIP1 GALK1 GAMT GAPDH GAR1 GAS2L1 GATA2 GATM GCA GDAP1 GDF15 GDI2 GDNF GEM GGH GGPS1 GGT5 GHITM GIGYF2 GINM1 GJB1 GLIPR1 GLMP GLOD4 GLRX2 GLRX5 GLUL GMNN GMPPA GMPR GMPR2 GMPS GNAI1 GNB5 GNG10 GNG11 GNG7 GNL1 GOLGA2 GOLGA4 GOLGA5 GOLGA7 GOLGB1 GOLIM4 GOLPH3L GOLT1A GOLT1B GOPC GORASP2 GOSR1 GP2 GPANK1 GPATCH2 GPATCH4 GPBP1 GPC3 GPHRA GPM6B GPR108 GPR137B GPR160 GPR161 GPX4 GRHPR GRPEL1 GSPT1 GSTA4 GSTM4 GTF2A2 GTF2B GTF2F1 GTF3A GTF3C5 GTPBP10 GTPBP4 GTPBP6 GTPBP8 GYG1 H1-0 H2AC6 H2BC21 H2BC5 H3-3B H4C8 HABP4 HADHA HADHB HAT1 HAX1 HBP1 HDAC2 HDHD5 HDLBP HEBP1 HERC5 HERPUD1 HES1 HES6 HEXIM1 HEYL HIBCH HIGD2A HINT1 HLTF HM13 HMGN1 HMGN2 HMGXB3 HNRNPA0 HNRNPA1 HNRNPA3 HNRNPAB HNRNPC HNRNPDL HNRNPH3 HNRNPK HNRNPM HNRNPR HNRNPU HOMER1 HOMER2 HOMER3 HOOK3 HOXD1 HP HPF1 HPN HSCB HSD17B10 HSD17B11 HSD17B7 HSDL2 HSF1 HSP90AA1 HSP90AB1 HSPA1A HSPA1B HSPA4L HSPA5 HSPA8 HSPA9 HSPB1 HSPD1 HSPE1 HSPH1 HTRA1 IAH1 ICA1 ICE1 ID2 ID3 ID4 IDH2 IDNK IER2 IFI16 IFIH1 IFNGR2 IFRD1 IFT20 IFT25 IFT27 IFT43 IFT57 IFT70A IFT74 IGBP1 IGF1R IGF2 IGFBP2 IGFBP4 IGFBP5 IGSF8 IGSF9 IK ILF2 ILKAP IMMP1L IMP4 IMPA2 IMPDH2 ING5 INHBA INO80 INO80D INPP1 INSM1 INTS13 INTS6 IQSEC1 ISCA1 ISCA2 ISCU ISG20L2 ISLR ISYNA1 ITGA5 ITGB1BP1 ITGBL1 ITM2A ITM2C ITPR2 ITPRID2 ITSN2 IVNS1ABP JADE1 JAGN1 JAK1 JMJD6 JTB JUN KAT6B KAT8 KATNA1 KCND3 KCNQ2 KCNV1 KCTD12 KCTD17 KDELR3 KDF1 KDM5B KHDRBS1 KHDRBS3 KIAA0232 KIAA1217 KIF1A KIF2A KIF3A KIF5B KIRREL2 KLF4 KLHDC2 KLHDC9 KLHL24 KLK1 KMT2E KRIT1 KRT10 KRT17 KXD1 LAMP2 LAMTOR1 LAMTOR2 LAPTM4A LAPTM4B LCMT1 LDHB LEAP2 LEF1 LENG1 LEPROT LETMD1 LGALS1 LGALS3BP LGALS8 LHFPL7 LIMCH1 LIMS1 LMAN2 LMCD1 LMNA LOX LOXL1 LRG1 LRIF1 LRP6 LRP8 LRPAP1 LRRFIP2 LSM1 LSM10 LSM12 LSM2 LSM7 LTAP1 LUM LYAR LYPD1 LYPLAL1 LYRM4 LYSET MACO1 MAD2L1BP MAD2L2 MAF1 MAFF MAGEF1 MAGOH MALSU1 MAN1A2 MAOA MAOB MAP2 MAP3K13 MAP4K5 MAPK10 MAPK1IP1L MAPKAP1 MAPRE1 MATR3 MCC MCL1 MCRIP2 MCTS1 MCUB MDH1 MDH2 MDM2 MEA1 MEAF6 MED10 MED13 MED19 MED28 MED29 MED30 MED31 MED4 MED6 MED8 MEGF9 MEIS1 MEST METTL16 METTL18 METTL21A METTL25B METTL26 METTL4 METTL5 MFAP2 MFAP5 MFF MFGE8 MGAT1 MGP MGST1 MIA3 MID1 MIER1 MIF MIMS1 MIMS2 MIX23 MLEC MLF1 MLXIP MMP2 MOB4 MORC4 MORF4L1 MORF4L2 MORN2 MPC1 MPC2 MPG MPHOSPH10 MPLKIP MPV17 MPV17L MR1 MRC2 MRFAP1 MRNIP MRPL1 MRPL13 MRPL15 MRPL18 MRPL19 MRPL2 MRPL22 MRPL24 MRPL3 MRPL32 MRPL34 MRPL36 MRPL37 MRPL40 MRPL41 MRPL42 MRPL44 MRPL45 MRPL47 MRPL50 MRPL55 MRPL9 MRPS12 MRPS14 MRPS18B MRPS18C MRPS2 MRPS23 MRPS24 MRPS26 MRPS28 MRPS30 MRPS34 MRPS7 MRRF MRTO4 MSANTD4 MSC MSI2 MSRB1 MT1A MT1E MT1M MT2A MTA1 MTCH1 MTCH2 MTDH MTERF2 MTERF4 MTIF3 MTR MTRF1L MTRFR MTX1 MTX2 MUC6 MXRA7 MXRA8 MYADM MYC MYDGF MYG1 MYL9 MYLIP MYNN MYO10 MYO1B NAA20 NAA35 NAA38 NACA NAGK NAP1L1 NAV1 NAXE NCALD NCOR1 NDFIP1 NDN NDNF NDRG1 NDRG3 NDUFA10 NDUFA5 NDUFA6 NDUFA8 NDUFA9 NDUFAB1 NDUFAF2 NDUFB5 NDUFB9 NDUFS1 NDUFS2 NDUFS4 NDUFS7 NDUFV2 NDUFV3 NELFE NENF NES NEU1 NEUROD4 NEXN NFATC1 NFE2L2 NFIC NFKBIA NFKBIL1 NFYB NGDN NGRN NHP2 NIBAN1 NIFK NINJ1 NIPSNAP2 NKAP NME4 NME7 NMRK1 NOAZFP NOC3L NOL7 NOL8 NOP53 NOP58 NOSIP NOTCH1 NOTUM NPB NPC2 NPM1 NPM3 NQO2 NR0B2 NR1H2 NR2F1 NR3C1 NR4A1 NR4A2 NR4A3 NR5A2 NRBF2 NRBP1 NREP NRG4 NSD3 NSFL1C NSG1 NSL1 NSMCE1 NT5C3A NT5C3B NT5DC1 NTM NTMT1 NTPCR NUCB2 NUCLEOLIN NUDC NUDCD2 NUDT14 NUDT5 NUDT9 NXT1 OARD1 OAZ1 OAZ2 OBSL1 ODC1 ODR4 OLA1 OLFM4 ORAI3 ORMDL1 OSER1 OSGEPL1 OSR2 OSTC OTULINL OVOL1 OXA1L PABIR1 PABPC1 PACSIN3 PAFAH1B1 PAIP2 PAK1IP1 PALLD PAPOLA PAPSS1 PARK7 PARM1 PARP1 PARVB PAX6 PBX1 PCBD1 PCF11 PCM1 PCMT1 PCMTD1 PCNP PCSK1N PDCD2 PDCD4 PDCD6 PDE4DIP PDHX PDIA6 PDLIM2 PDLIM3 PDLIM4 PDRG1 PEBP1 PEF1 PELI2 PELO PER2 PEX11B PFDN2 PFDN5 PFN2 PGCKA1 PGK1 PGRMC2 PHAX PHF20L1 PHF3 PHF5A PHGDH PHLDA1 PHLDA3 PHOSPHO2 PHPT1 PHYH PHYHIPL PI4KB PIAS4 PIERCE1 PIGC PIGF PIGH PIGT PIP4P1 PITHD1 PITPNB PKNOX1 PLA2G2A PLAGL1 PLEKHA3 PLEKHB1 PLEKHF2 PLEKHJ1 PLIN3 PLK2 PLP2 PLPBP PLPP2 PLPP3 PLPP5 PMF1 PMP22 PMVK PNKD PNO1 PNPLA8 PNRC1 PNRC2 PODXL POLB POLE3 POLR1D POLR1F POLR2E POLR2F POLR2K POLR3GL POLR3K POM121C POP7 POU2AF3 POU2F2 PPA2 PPARGC1A PPID PPIE PPIG PPIL4 PPM1B PPM1D PPP1R10 PPP1R11 PPP1R15A PPP1R15B PPP1R1B PPP1R1C PPP1R2 PPP1R3C PPP1R7 PPP2CA PPP2R5A PPP4R2 PPP4R3A PPP6C PQBP1 PRAF2 PRCC PRDM2 PRDX1 PRDX2 PRDX3 PRDX4 PRDX6 PRELID1 PREPL PRKAB2 PRKAR1A PRKRA PRKX PRLHR PRNP PROCR PROX1 PRPF38A PRPF40A PRPS1 PRPSAP2 PRR7 PRRC2C PRSS1 PRSS3 PRUNE1 PRXL2A PRXL2C PSAT1 PSEN2 PSMA3 PSMA7 PSMB1 PSMB2 PSMB4 PSMB5 PSMB6 PSMB7 PSMC1 PSMC2 PSMC5 PSMD11 PSMD12 PSMD14 PSMD2 PSMD4 PSMD8 PSMG1 PTCH1 PTER PTF1A PTGES2 PTGES3 PTGR1 PTK7 PTP4A1 PTP4A3 PTPRS PTRH1 PUF60 PURA PWWP2A PXDN PYCR1 PYCR2 PYURF QTRT2 RAB11FIP1 RAB13 RAB14 RAB17 RAB18 RAB1A RAB28 RAB2A RAB31 RAB34 RAB4A RAB5C RABAC1 RABEP1 RABEPK RABGAP1L RABGGTB RACK1 RAD23A RAD23B RALGDS RAMAC RAMP1 RANBP2 RARRES2 RASEF RASGEF1A RB1CC1 RBBP6 RBM17 RBM18 RBM22 RBM27 RBM48 RBM4B RBM7 RBM8A RBPJ RBX1 RCAN3 RCC1L RCHY1 RDH14 RDX REEP6 REG1A REG1B REG3A REG3G RETREG2 REV3L REXO4 RFC1 RFK RGCC RGN RGS2 RGS3 RGS7 RHBDD2 RHEB RHOBTB3 RHOQ RHOV RIMKLB RIOK1 RIT1 RLBP1 RLF RMND5B RNASEH1 RNASEH2B RNASEK RNF114 RNF115 RNF126 RNF13 RNF130 RNF139 RNF144A RNF145 RNF146 RNF170 RNF186 RNF20 RNF24 RNF5 RO60 RORA RPA2 RPAIN RPAP2 RPF1 RPF2 RPIA RPL10 RPL10A RPL11 RPL12 RPL13A RPL14 RPL15 RPL17 RPL18 RPL18A RPL21 RPL22L1 RPL24 RPL26 RPL27 RPL3 RPL30 RPL32 RPL34 RPL35 RPL35A RPL36A RPL4 RPL5 RPL6 RPL7 RPL7A RPL7L1 RPL8 RPL9 RPLP0 RPP38 RPRD2 RPS13 RPS14 RPS15 RPS17 RPS18 RPS19 RPS19BP1 RPS2 RPS23 RPS27 RPS27A RPS27L RPS3 RPS3A RPS4X RPS4Y1 RPS5 RPS6 RPS6KA2 RPS7 RPS8 RPS9 RPSA RPUSD3 RRAGA RRM2B RSBN1 RSBN1L RSL1D1 RSL24D1 RSRC2 RSRP1 RTCB RTN4 RTRAF RUFY1 RUNDC1 RWDD1 RXYLT1 S100A1 S100A3 S100A4 SACK1F SAFB2 SAMM50 SAP18 SAT2 SAV1 SBDS SBNO1 SCAMP3 SCCPDH SCD5 SCFD1 SCGB2A1 SCN9A SCNM1 SCOC SCPEP1 SCUBE2 SDAD1 SDC2 SDCBP SDF2L1 SDHB SDHC SEC11C SEC13 SEC61B SEC61G SEC62 SECISBP2 SEL1L SELENOK SELENOM SELENOP SELENOS SEMA4A SERBP1 SERGEF SERP1 SERPINA3 SERPINA4 SERPINA5 SERPIND1 SERPINE1 SERPINE2 SERPINF1 SERPING1 SERPINH1 SERTAD1 SERTAD3 SET SETD9 SF3A1 SF3B1 SF3B4 SF3B6 SFPQ SFRP2 SGK3 SGPL1 SGTA SH3BGRL SH3BP4 SH3GL1 SH3GLB1 SH3YL1 SHC1 SHISA4 SIAH2 SIKE1 SIL1 SIRT1 SIRT6 SIVA1 SKIC8 SKP1 SLBP SLC20A2 SLC25A11 SLC25A32 SLC25A33 SLC25A4 SLC25A44 SLC25A5 SLC25A6 SLC26A2 SLC26A9 SLC27A2 SLC2A14 SLC2A3 SLC35F3 SLC38A11 SLC39A1 SLC39A3 SLC39A6 SLC39A8 SLC3A2 SLC41A1 SLC43A1 SLC52A2 SLC7A2 SLCO2B1 SLTM SLU7 SMAD1 SMARCA5 SMARCB1 SMC3 SMC5 SMCHD1 SMDT1 SMIM1 SMIM12 SMIM14 SMIM19 SMIM20 SMIM30 SMOC1 SMOC2 SNAI2 SNAP29 SNAPC1 SNAPIN SNCA SNRNP25 SNRNP40 SNRPA1 SNRPB2 SNRPC SNRPE SNTB1 SNU13 SNW1 SNX10 SNX17 SNX2 SNX27 SNX3 SNX6 SOX2 SOX6 SOX8 SP100 SP5 SPAG16 SPAG4 SPAG7 SPART SPATC1L SPCS2 SPESP1 SPG21 SPINK1 SPIRE1 SPNS1 SPR SPRYD7 SPSB1 SPTSSA SPTY2D1 SPX SRF SRI SRP19 SRP72 SRP9 SRPK2 SRPX SRSF10 SRSF3 SRSF4 SRSF5 SRSF7 SRSF9 SSB SSNA1 SSR1 SSR2 SSR3 SSU72 ST13 ST6GALNAC2 ST6GALNAC4 STARD13 STIM2 STK16 STK17A STMN3 STOML2 STRAP STUB1 STX5 STX6 STX8 STXBP1 STXBP6 SUCLG1 SUCO SUGT1 SUMF2 SUMO1 SUMO3 SUPT16H SUPT4H1 SURF1 SURF2 SV2A SV2B SVIL SWI5 SYBU SYCE1 SYDE2 SYF2 SYNE1 SYT8 TACSTD2 TADA3 TAF12 TAF3 TAF7 TAF9 TAGLN2 TANK TARS1 TATDN1 TATDN3 TAX1BP1 TBC1D4 TBCB TBL2 TBPL1 TCEA1 TCEA3 TCEAL4 TCERG1L TCF12 TCF4 TCP1 TCTN1 TDP2 TEAD2 TENT5C TERF1 TESC TEX11 TEX9 TFAP2C TFPI TGFB1I1 TGS1 THAP1 THAP4 THAP7 THBS1 THBS2 THEM4 THEMIS2 THG1L THRAP3 THSD7A THUMPD1 THUMPD3 TIFA TIMM13 TIMM17A TIMM22 TIMM44 TIMM9 TIMMDC1 TIMP1 TIMP3 TIPARP TIPRL TLE4 TLK1 TLN1 TM2D2 TM2D3 TM4SF1 TM7SF3 TM9SF1 TMCO1 TMED10 TMED9 TMEM11 TMEM121 TMEM126A TMEM128 TMEM131L TMEM147 TMEM14A TMEM171 TMEM183A TMEM191C TMEM198 TMEM203 TMEM218 TMEM220 TMEM223 TMEM230 TMEM248 TMEM263 TMEM38B TMEM45A TMEM50B TMEM52 TMEM59 TMEM60 TMEM70 TMEM9 TMEM9B TMX2 TMX4 TNFRSF18 TNIP2 TNNI2 TNS1 TNS3 TOB2 TOMM22 TOMM7 TOP1MT TOPORS TOR1AIP1 TOR1AIP2 TOR3A TP53INP1 TPGS1 TPGS2 TPM2 TPM3 TPM4 TPPP3 TPR TRA2B TRAF3IP2 TRAF4 TRAF5 TRAPPC3 TRAPPC4 TRAPPC5 TRIAP1 TRIB1 TRIB2 TRIB3 TRIM14 TRIM24 TRIP11 TRMO TRMT10A TRMT10C TRMT112 TRMT6 TRNT1 TRUB2 TSC22D1 TSC22D3 TSEN15 TSEN34 TSG101 TSPAN13 TSPAN18 TSPAN4 TSPAN9 TSPYL2 TSTD1 TTC1 TTC19 TTC3 TUBA1A TUBA4A TUBB TUBB2A TUBB2B TUBB4B TUBB6 TUBD1 TUBG1 TUFM TUSC3 TUT4 TUT7 TVP23B TXLNG TXN2 TXNDC15 TXNDC9 TXNL1 TYW3 U2AF1 UAP1 UBA5 UBB UBE2B UBE2D2 UBE2D3 UBE2E1 UBE2E3 UBE2F UBE2G1 UBE2J2 UBE2K UBE2L3 UBE2V1 UBE2V2 UBQLN1 UBXN1 UBXN2A UCHL5 UCK1 UFC1 UFD1 UFSP2 UGDH UGP2 UMPS UNC50 UQCRB URM1 UROD UROS USP1 USP16 USP8 UTP11 UTP23 VAMP2 VAMP4 VAPA VAT1 VCF1 VDAC2 VDAC3 VGLL4 VIL1 VIM VKORC1 VPS25 VPS72 WAC WAPL WBP11 WBP2 WDR12 WDR18 WDR20 WDR43 WDR45B WDR74 WEE1 WNK2 WNT3A WTAP XBP1 XPA XPC XRCC5 XRCC6 XRRA1 YBX1 YBX3 YIF1A YIPF5 YME1L1 YPEL5 YTHDC1 YTHDF2 YWHAE YWHAG YWHAQ YY1 YY1AP1 ZBED1 ZBED11 ZBED5 ZBTB10 ZBTB41 ZC3H15 ZCCHC10 ZDBF2 ZFAND1 ZFAND2A ZFAND2B ZFAND5 ZFAND6 ZFAT ZFHX3 ZFP36L2 ZFR ZHX1 ZMAT3 ZMAT5 ZMYM5 ZNF148 ZNF24 ZNF281 ZNF32 ZNF322 ZNF354A ZNF37A ZNF394 ZNF503 ZNF593 ZNF622 ZNF639 ZNF644 ZNF672 ZNF688 ZNF703 ZNF704 ZNF706 ZNF721 ZNF77 ZNF771 ZNF800 ZNF830 ZNHIT3 ZNRF3 ZPR1 ZSWIM7
Column: Table_1.xlsx-Cluster_1-gene
Caption: MEG + metastatic cancer cell cluster, we input the significant differentially expressed genes ( **Supplemental Table 1**)  Click here for additional data file

Genes (2442): AADAC AARS1 ABCA2 ABCA5 ABCA7 ABCD3 ABCD4 ABCG1 ABHD11 ABHD18 ABHD3 ABHD5 ABI1 ABL2 ABLIM1 ABLIM3 ABR ACAD10 ACADVL ACAP2 ACAP3 ACHE ACIN1 ACOT11 ACOX1 ACTB ACTN1 ACTN4 ACTR2 ACTR3 ACVR1 ACVR1B ADAM10 ADAM15 ADAM17 ADAM8 ADAM9 ADAMTS9 ADAR ADCY6 ADCY7 ADD1 ADD3 ADGRA3 ADGRF1 ADGRG1 ADGRG6 ADNP2 ADPGK AFAP1 AFDN AFF1 AFF4 AFTPH AGAP1 AGAP3 AGFG1 AGO2 AGO3 AGO4 AGPAT3 AGRN AHCYL1 AHDC1 AHI1 AHNAK AHNAK2 AHR AIDA AKAP12 AKAP13 AKT1 AKT2 ALAS1 ALCAM ALDH3B1 ALOX5 ALS2CL AMD1 AMFR AMIGO2 AMMECR1 AMN1 AMOTL2 ANGPTL4 ANKLE2 ANKRD10 ANKRD11 ANKRD13D ANKRD17 ANKRD36 ANKRD36C ANKRD49 ANKS3 ANO1 ANO6 ANO9 ANTXR2 ANXA1 ANXA11 AP1G1 AP1G2 AP1S3 AP2A1 AP4M1 AP5Z1 APBB2 API5 APLP2 APOL1 APOL2 APOL6 ARAP1 ARAP2 AREG ARF3 ARF6 ARFGAP1 ARFGAP2 ARGLU1 ARHGAP1 ARHGAP17 ARHGAP21 ARHGAP23 ARHGAP26 ARHGAP27 ARHGAP29 ARHGAP30 ARHGAP32 ARHGAP42 ARHGAP45 ARHGAP5 ARHGAP8 ARHGEF1 ARHGEF10 ARHGEF12 ARHGEF16 ARHGEF2 ARHGEF28 ARHGEF35 ARHGEF5 ARHGEF7 ARID1B ARID2 ARIH1 ARIH2 ARL17A ARL4C ARL6IP1 ARL6IP5 ARL8A ARRDC1 ARRDC2 ARRDC4 ASAP2 ASNS ASPHD1 ASXL2 ATAD1 ATAD3B ATF5 ATF6B ATG13 ATG16L1 ATG16L2 ATG2A ATG4B ATG9A ATG9B ATL2 ATL3 ATM ATMIN ATN1 ATOSA ATOSB ATP10B ATP11A ATP11B ATP13A1 ATP13A2 ATP13A3 ATP1B1 ATP1B3 ATP2A2 ATP2B4 ATP2C1 ATP2C2 ATP6AP2 ATP6V0A1 ATP6V1A ATP9A ATR ATRX ATXN1 ATXN1L ATXN2 ATXN2L ATXN3 ATXN7 AVIL AVL9 B3GALNT2 B3GALT5 B3GAT2 B3GNT2 B3GNT5 B4GALNT3 B4GALT1 B4GALT4 B4GALT5 BACH1 BAG5 BAG6 BAIAP2 BAIAP2L1 BAK1 BAZ2A BCAP31 BCAR1 BCAR3 BCL10 BCL2L1 BCL2L11 BCL3 BCL6 BCL9L BCLAF3 BCO2 BCR BHLHE40 BICC1 BICD1 BIN3 BIRC2 BIRC3 BIRC6 BIRC7 BLCAP BLTP1 BLTP2 BMAL2 BMP1 BMP2 BMPR2 BNIP2 BNIP3L BNIP5 BOD1L1 BPTF BRD1 BRD10 BRD4 BRD9 BRI3 BRWD1 BSDC1 BTBD7 C11orf96 C1RL C1orf116 C2orf68 C3orf52 C5orf15 C5orf24 C6orf132 C6orf141 CAB39 CACFD1 CACNB3 CACUL1 CALCOCO1 CALR CAMK2D CAMK2G CAMK2N1 CAMSAP1 CAND1 CANX CAP1 CAPN11 CAPN15 CAPN2 CAPRIN2 CAPZA1 CARD11 CARM1 CARS1 CASK CASP10 CAST CASZ1 CATSPER2 CAV2 CBFA2T2 CBFB CBLB CC2D1A CCDC12 CCDC14 CCDC50 CCDC68 CCDC93 CCDC9B CCL2 CCL4 CCN2 CCNG2 CCNL1 CCNL2 CCNT1 CCNT2 CCNYL1 CCP110 CCZ1 CD109 CD276 CD2AP CD46 CD47 CD55 CD63 CD81 CD82 CDA CDC42 CDC42BPA CDC42BPB CDC42EP2 CDC50A CDC50B CDCP1 CDH1 CDH17 CDH3 CDHR2 CDHR5 CDK10 CDK11A CDK12 CDK13 CDK16 CDK18 CDK5RAP3 CDK6 CDKN1C CDKN2A CDKN2AIP CDKN2B CDR2 CDS1 CDV3 CDYL CEACAM1 CEBPG CELF1 CEMIP CEMIP2 CENPB CENPT CEP135 CEP170B CEPT1 CERT1 CFDP1 CFLAR CGN CHD7 CHD9 CHDH CHML CHPF2 CHST15 CIMAP1B CKAP4 CLASP1 CLASRP CLCF1 CLDN1 CLDN12 CLDN23 CLDN4 CLDN7 CLDND1 CLIC4 CLIP1 CLIP2 CLIP4 CLK4 CLN8 CLOCK CLPTM1L CLSTN1 CLSTN3 CLTC CMIP CMPK2 CMTM3 CMTM4 CMTM6 CMTR2 CNKSR1 CNKSR3 CNNM4 CNOT1 CNOT11 CNOT12 CNOT2 CNOT6 CNOT8 COBL COG3 COG7 COL16A1 COL17A1 COL22A1 COL6A1 COL7A1 COLGALT1 COPG1 CORO1C CORO2A COX6B2 COXFA4L3 CPD CPEB2 CPEB4 CPLANE1 CPM CPNE8 CPSF1 CPSF7 CRABP2 CREB5 CREBZF CRIM1 CRK CRTC3 CRY2 CRYBG2 CSAD CSKMT CSNK1D CSNK1E CSNK1G1 CSNK1G2 CSRNP2 CTBP1 CTDSP2 CTNNA1 CTNNB1 CTNND1 CTR9 CTSA CTSB CTSD CTSZ CTTNBP2NL CUEDC1 CUL3 CUL4A CUL4B CUX1 CX3CL1 CXCL11 CXCL16 CXCL5 CXCL6 CXCL8 CYFIP1 CYLD CYP4F12 CYP4F3 CYTH1 CYTH2 D2HGDH DAAM1 DAB2 DAG1 DAGLB DAPK1 DAPP1 DCAF5 DCBLD1 DCBLD2 DCLRE1C DCP1A DCTN1 DDA1 DDB1 DDI2 DDIT4 DDR1 DDX11 DDX17 DDX3X DDX51 DDX52 DDX6 DDX60 DDX60L DENND11 DENND1B DENND2B DENND2C DENND3 DENND4C DENND6A DEPP1 DGAT1 DGCR2 DGKA DGKD DGKE DGKH DGKZ DHCR24 DHDDS DHRS9 DHX15 DHX30 DHX32 DHX38 DIAPH1 DIDO1 DIP2A DIP2B DIP2C DIS3L2 DKK1 DLG1 DLG5 DMTF1 DMWD DMXL2 DNAJA4 DNAJB14 DNAJC16 DNAJC5 DNM1L DNMBP DNTTIP1 DOCK5 DOCK6 DOCK9 DOK4 DOP1B DOT1L DPP4 DPP8 DPP9 DSC2 DSG2 DSG3 DSP DST DTX3L DTX4 DUOX1 DUS1L DUSP10 DUSP18 DUSP3 DUSP4 DUSP5 DUSP6 DUSP8 DVL1 DVL3 DYNC1H1 DYNC1LI2 DYNC2H1 DYNC2I1 DYNLL2 DYNLT3 DYRK1A DYRK2 E4F1 EBLN2 ECE1 ECHDC2 ECM1 ECPAS EEIG1 EEPD1 EFCAB14 EFHC1 EFHD2 EFNA5 EFNB1 EFNB2 EFR3A EGFR EHBP1 EHBP1L1 EHD1 EHD2 EHD4 EHF EHMT1 EID2B EIF3B EIF3C EIF4G1 EIF4G2 EIF4G3 ELF2 ELK3 ELK4 ELL2 ELOVL1 ELP2 EMB EME2 EML3 EMP1 ENC1 ENDOV ENGASE ENO2 ENPP4 ENTPD4 ENTPD6 EP300 EPB41L1 EPCAM EPHA2 EPHA4 EPHB4 EPHB6 EPM2AIP1 EPN2 EPPK1 EPS15 EPS8 EPS8L1 EPS8L2 ERAP1 ERAP2 ERBIN EREG ERGIC1 ERICH1 ERLN ERO1A ERV3-1 ESYT1 ESYT2 ETFDH ETNK1 ETS1 ETS2 ETV6 EVI5 EVPL EWSR1 EXOC1 EXOC3L4 EXOC4 EXOC6 EXOC7 EXPH5 EXT1 EXTL3 EZH1 EZR F11R F2RL1 F3 FA2H FADS3 FAM107B FAM120A FAM131A FAM133B FAM135A FAM13B FAM193B FAM199X FAM219A FAM219B FAM222B FAM234A FAM241A FAM3C FAM43A FAM53C FAM91A1 FANCA FARP2 FAT1 FBLIM1 FBRS FBXL4 FBXO11 FBXO3 FBXO31 FBXO34 FBXO38 FBXO45 FBXW7 FCHO2 FCHSD1 FEM1C FERMT3 FEZ2 FGD4 FGD6 FGFBP1 FGFR3 FHIP1B FHIP2B FHL2 FHOD1 FLCN FLII FLNA FLNB FLRT3 FMN1 FMR1 FNBP1L FNBP4 FNDC3B FNIP2 FOSL1 FOSL2 FOXA3 FOXJ3 FOXL1 FOXO1 FOXO3 FOXP1 FOXP4 FRK FRMD4B FRMD6 FRMD8 FRYL FSCN1 FURIN FUS FUT3 FUT6 FZD5 G0S2 G3BP1 G3BP2 GABARAPL1 GABRE GADD45A GAK GALC GALNT1 GALNT10 GALNT11 GALNT3 GALNT5 GAN GANAB GAREM1 GART GATAD1 GATAD2A GATAD2B GATD1 GBA2 GBF1 GBP1 GBP4 GCC2 GCLC GCN1 GDA GDE1 GDI1 GFOD1 GFPT1 GGA1 GGA2 GGA3 GGT7 GIGYF1 GIPC1 GIPR GJB2 GJB3 GJB4 GJC2 GK GLG1 GLIS3 GLS GLUD1 GLYR1 GNA11 GNA13 GNA15 GNAI2 GNAQ GNAS GNB1 GOLGA3 GOLGA6L4 GOLGA8A GOLGA8B GOLPH3 GPAT4 GPATCH2L GPATCH8 GPBP1L1 GPC1 GPCPD1 GPD2 GPR107 GPR87 GPRC5A GPRC5B GPRC5C GPT2 GRAMD1B GRAMD2B GRB10 GRB7 GRHL1 GRINA GRIPAP1 GRK2 GSE1 GSK3A GSN GTF2H2 GTF2H2C GTF2I GTF2IRD1 GTPBP1 GTPBP2 GUCD1 GULP1 GXYLT1 H1-10 H2AC18 H4C5 H6PD HACD2 HAPLN3 HAPSTR1 HBEGF HDAC10 HDAC5 HDAC6 HDAC7 HDAC9 HECA HECTD1 HECTD4 HELZ HELZ2 HEPH HERC4 HERC6 HES4 HEXD HGS HGSNAT HHLA2 HIC2 HIF1A HIP1R HIPK1 HIPK2 HIVEP2 HK2 HKDC1 HLA-B HLA-DRA HLA-E HLA-F HLA-G HMBOX1 HMGA2 HMGCR HMGCS1 HNRNPA2B1 HNRNPH1 HNRNPH2 HNRNPL HNRNPU HNRNPUL2 HOOK2 HOXB3 HOXB6 HP1BP3 HPCAL1 HPS4 HPS5 HRH1 HS3ST1 HSD17B12 HSF4 HSH2D HSPA2 HSPA6 HSPB8 HSPG2 HTT HUWE1 HYCC2 HYOU1 IBTK ICAM1 ICE2 IDS IER3 IER5 IER5L IFI44 IFI44L IFIT2 IFIT3 IFNGR1 IGF2BP2 IGF2BP3 IGF2R IGFBP3 IGSF3 IGSF9B IKBKB IKZF2 IL13RA1 IL17RE IL1RAP IL1RN IL20RB IL32 IL4R IL6R IL6ST ILRUN INAVA INF2 INPP4B INPPL1 INSIG1 INSIG2 INSR INTS1 INTS3 IP6K2 IPO7 IQCN IQGAP1 IREB2 IRF1 IRF2BP2 IRF3 IRF6 IRF7 IRF9 IRGQ IRS1 IRS2 ISG15 ISG20 IST1 ITCH ITFG1 ITGA1 ITGA2 ITGA3 ITGA6 ITGAV ITGB1 ITGB2 ITGB4 ITGB5 ITGB6 ITGB8 ITPKC ITPR3 ITPRIPL2 IYD JAG1 JARID2 JMJD1C JOSD1 JSRP1 JUND JUP KANSL1 KATNBL1 KBTBD6 KCMF1 KCNK1 KCNK5 KCNK6 KCNN4 KCTD1 KCTD11 KCTD20 KCTD5 KDM2A KDM3A KDM3B KDM4C KDM5A KDM5C KDM6B KDM7A KDSR KHDC4 KHNYN KHSRP KIAA0040 KIAA0319L KIAA0930 KIAA1191 KIAA1671 KIAA2013 KIDINS220 KIF13A KIF13B KIF1B KIFC2 KIFC3 KLC1 KLF10 KLF2 KLF3 KLF5 KLF6 KLF7 KLHL21 KLHL3 KLHL36 KLHL5 KLHL9 KLK10 KLK11 KLK6 KLK7 KLK8 KMT2A KMT2B KMT2C KMT2D KMT5C KPNA4 KPNA6 KPNB1 KRAS KRT15 KRT16 KRT23 KRT7 KRT80 KRT81 KTN1 KYNU LACTB LAMA3 LAMA5 LAMB2 LAMB3 LAMC1 LAMC2 LAMP1 LARP1 LARP4B LASP1 LASP1NB LAT2 LATS1 LATS2 LBH LCLAT1 LCOR LDLR LEMD3 LENG8 LFNG LGMN LHFPL2 LIF LIN7C LITAF LLGL2 LMBRD1 LMBRD2 LMF2 LMO7 LMTK2 LMTK3 LNPEP LNX2 LONP2 LPCAT2 LPGAT1 LPIN1 LPIN2 LPIN3 LPP LRAT LRATD2 LRBA LRCH1 LRCH3 LRCH4 LRFN4 LRP10 LRP11 LRPPRC LRRC1 LRRC41 LRRC58 LRRC8A LRRC8B LRRFIP1 LRRN1 LSMEM1 LSR LSS LTB LTBP3 LTBP4 LTBR LUC7L3 LURAP1L LY6K LY75 LYN LYPD3 LYPD6B LYST LZTS2 LZTS3 MACC1 MACF1 MAD1L1 MADD MAEA MAF MAFB MAFG MAFK MAGI1 MAGT1 MAL2 MALL MAML2 MAN2A1 MAN2A2 MAN2B2 MAN2C1 MANBA MAP1LC3A MAP1LC3B MAP2K3 MAP2K7 MAP3K1 MAP3K11 MAP3K2 MAP3K5 MAP3K6 MAP3K7 MAP3K8 MAP4 MAP4K3 MAP4K4 MAP7D1 MAPK1 MAPK14 MAPK6 MAPK8 MAPK8IP3 MAPKAPK2 MARCKS MARF1 MARK2 MARK3 MARVELD2 MARVELD3 MAST4 MAT2A MAU2 MBD2 MBD6 MBNL1 MBNL2 MBOAT1 MBOAT2 MBP MBTPS1 MCTP2 MCU MDFI MDM4 MEAK7 MED1 MED13L MED15 MED17 MEF2A MEF2D MEGF6 MELTF MEMO1 MEPCE MET METRNL METTL15 METTL17 MEX3D MFSD11 MFSD12 MFSD6 MGAT3 MGAT4A MGAT4B MGAT5 MGRN1 MIA2 MIB1 MIB2 MICAL2 MICAL3 MICALL2 MIDEAS MIDN MIGA2 MINDY2 MINK1 MISP MKLN1 MKNK2 MKRN1 MLH3 MLLT6 MMP11 MMP14 MMP15 MNT MOGS MON1B MON2 MORC3 MOSMO MOSPD2 MOV10 MPRIP MPV17L MPZL3 MRI1 MROH1 MROH6 MRTFA MSL1 MSMO1 MSN MST1R MT-ND6 MTG2 MTHFR MTMR11 MTMR9 MUC12 MUC13 MUC16 MUC20 MUC4 MVD MVP MX1 MX2 MXD1 MXRA5 MYD88 MYH14 MYH9 MYO15B MYO1C MYO1E MYO5B MYO5C MYO9A MYO9B MYOF MYOM1 MYRF N4BP1 N4BP2L2 NAA25 NAALADL2 NAB1 NABP1 NACC1 NADK NADSYN1 NAMPT NAP1L4 NAPB NBEAL2 NBL1 NBPF10 NBPF9 NCEH1 NCF1 NCK1 NCK2 NCKAP1 NCOA2 NCOA3 NCOA7 NCOR2 NDE1 NDEL1 NDFIP2 NEBL NECAP2 NECTIN1 NECTIN2 NECTIN4 NEDD4L NEDD9 NEIL1 NEK7 NEK9 NET1 NF1 NFAT5 NFATC2 NFATC2IP NFATC3 NFE2L1 NFIB NFKB1 NFKB2 NFKBIB NFKBID NFKBIE NFKBIZ NFX1 NGEF NHERF2 NHLRC3 NHS NHSL3 NIBAN2 NICOL1 NIPA1 NIPAL1 NIPAL3 NIPBL NISCH NKTR NLRC5 NOC2L NOTCH2 NPAS2 NPC1 NPEPL1 NPEPPS NPHP3 NPIPB15 NPLOC4 NPNT NR1D1 NR1D2 NR2C1 NR2F6 NRARP NRAS NRBP2 NRIP1 NRP1 NRP2 NSMF NT5C2 NT5E NTN4 NTSR1 NUB1 NUDCD3 NUDT4 NUFIP2 NUMA1 NUMB NUP160 NUP210 NUP58 NUP62 NUP98 NXF1 OAF OAS1 OAS2 OAS3 OASL OBSCN OCLN ODF2L OFD1 OGA OGDH OGFR OGT OPA3 OPN3 OPTN ORAI2 OSBPL3 OSBPL7 OSMR OSTM1 OTUD4 OTUD5 OTUD7B OXSR1 P4HA1 P4HA2 PABPC1L PABPN1 PACS1 PACS2 PACSIN2 PADI1 PAEP PAF1 PAFAH1B2 PAG1 PAK4 PAM PAN3 PAQR5 PARD6B PARG PARP10 PARP12 PARP14 PARP4 PARP8 PARP9 PATJ PATL1 PAWR PBRM1 PBX2 PCDH1 PCDH7 PCGF3 PCMTD2 PCSK7 PCYOX1 PCYT1A PDCD6IP PDE7A PDE8A PDGFA PDIA4 PDK4 PDLIM5 PDLIM7 PDP1 PDPK1 PDS5A PDXDC1 PDXK PEA15 PELI1 PER1 PERP PEX13 PEX26 PFKFB2 PFKFB3 PFKP PGGHG PGM2L1 PGM3 PGPEP1 PHACTR2 PHC2 PHC3 PHETA1 PHF1 PHF21A PHIP PHKA2 PHKB PHLDB1 PHLDB2 PHRF1 PHYKPL PIAS1 PICALM PIEZO1 PIGG PIK3C2A PIK3C2B PIK3CA PIK3CB PIK3IP1 PIKFYVE PILRB PIM1 PINK1 PIP4K2C PIP5K1A PISD PITPNM1 PITX1 PJA2 PKD1 PKHD1 PKIB PKN1 PKN2 PKP3 PLA2R1 PLAG1 PLAT PLAU PLAUR PLCB3 PLCD3 PLCXD1 PLEC PLEKHA5 PLEKHA6 PLEKHB2 PLEKHG1 PLEKHG2 PLEKHG3 PLEKHH2 PLEKHM1 PLEKHN1 PLK3 PLLP PLOD2 PLOD3 PLTP PLXNA1 PLXNA2 PLXNA3 PLXNB1 PLXNB2 PM20D2 PMAIP1 PMEPA1 PML PNISR PNKP PNN PNPLA3 POF1B POFUT2 POFUT4 POGZ POLG POLG2 POLK POLM POLR2A POLR2B POLR2J3 POMGNT1 POR POU5F1 POU5F1B PPARD PPFIA1 PPFIBP1 PPHLN1 PPL PPP1CB PPP1R12A PPP1R12C PPP1R13L PPP1R14B PPP1R3B PPP1R9B PPP2CB PPP2R2A PPP2R5B PPP2R5E PPP3CA PPP3CB PPP4R1 PPP6R3 PPTC7 PRAG1 PRDM1 PRELID3B PRKAA1 PRKAA2 PRKAG2 PRKAR2A PRKCA PRKCD PRKCI PRKCSH PRKD2 PRMT2 PROM2 PROSER3 PRPF38B PRR12 PRR5L PRRC2A PRRC2B PRRG1 PRRG4 PRSS22 PRSS8 PSAP PSD3 PSD4 PSEN1 PSMB9 PSME4 PSMF1 PTAR1 PTBP1 PTBP2 PTBP3 PTCD3 PTGDS PTGS2 PTK2 PTK2B PTK6 PTP4A2 PTPN12 PTPN14 PTPN3 PTPN9 PTPRE PTPRF PTPRG PTPRH PTPRK PTPRR PTPRU PTTG1IP PUM1 PUM2 PURB PVR PWP2 PXDC1 PXN PYGB QKI QSOX1 RAB11FIP4 RAB1B RAB21 RAB22A RAB27B RAB32 RAB3B RAB3GAP1 RAB3GAP2 RAB3IP RAB5A RAB5B RAB6A RAB8B RAB9A RABGAP1 RAD9A RAF1 RAI1 RALA RALGAPA1 RALGAPA2 RALGAPB RALGPS2 RAP1B RAP1GAP2 RAP2B RAP2C RAPGEF1 RAPGEF2 RAPGEFL1 RAPH1 RASA1 RASA2 RASAL2 RASGEF1B RASGRP3 RASSF6 RASSF8 RBBP5 RBFOX2 RBL2 RBM12 RBM12B RBM23 RBM25 RBM26 RBM33 RBM38 RBM39 RBM4 RBM41 RBM47 RBM5 RBM6 RBMS1 RC3H1 RC3H2 RCAN1 RCN1 RCOR1 RDH10 RDH13 RDH5 REC8 RECQL5 REEP3 REL RELA RELB RELCH RERE RESF1 REST RETREG3 RETSAT REV1 REXO1 RFFL RFLNA RFNG RGL2 RGL3 RGP1 RGS12 RHBDF1 RHBDF2 RHOB RHOD RHOF RHOT2 RHPN1 RHPN2 RICTOR RIGI RIOK3 RIPK1 RIPOR1 RLIM RMND5A RND1 RND3 RNF10 RNF103 RNF14 RNF149 RNF19A RNF19B RNF207 RNF213 RNF216 RNF223 RNF39 RNF43 RNF44 RNPC3 RNPEPL1 RNPS1 ROCK1 RP2 RPGR RPN1 RPRD1B RPS6KA1 RPS6KA3 RPS6KA4 RRAD RRAGC RRAS RRAS2 RRBP1 RREB1 RSAD2 RSPH3 RTL8C RUFY3 RUNX1 RXRA RYBP RYK SAA1 SAA2 SACK1A SACK1E SACK1H SAMD1 SAMD4A SAMD4B SAMD8 SAMD9 SAMD9L SARAF SAT1 SBF1 SBF2 SBNO2 SC5D SCAF1 SCAF4 SCAMP1 SCAP SCARB2 SCD SCEL SCIN SCRIB SCYL2 SDC1 SDC3 SDC4 SDR16C5 SEC14L1 SEC16A SEC16B SEC23A SEC24A SEC24B SEC24C SEC24D SEC31A SEC61A1 SEL1L3 SELENOI SEMA3A SEMA3C SEMA4B SEMA4D SEMA4G SEMA7A SENP5 SENP6 SERINC1 SERINC3 SERINC5 SERPINB11 SERPINB2 SERPINB5 SERPINB8 SERPINB9 SERTAD2 SESTD1 SETD5 SETX SEZ6L2 SF1 SF3B3 SFI1 SFN SFXN3 SGK1 SGMS2 SGSM2 SH2D3A SH3BP2 SH3D19 SH3GLB2 SH3PXD2A SH3RF1 SH3RF2 SH3TC1 SHB SHC2 SHFL SHISA5 SHPRH SHROOM1 SIAH1 SIK1 SIK3 SIPA1L2 SIPA1L3 SIRAL2 SIRT2 SIRT7 SKAP2 SKI SKIC2 SKIL SLC11A2 SLC12A7 SLC15A1 SLC15A3 SLC15A4 SLC16A3 SLC16A4 SLC17A5 SLC17A9 SLC20A1 SLC22A3 SLC25A16 SLC25A23 SLC25A25 SLC25A28 SLC25A29 SLC25A37 SLC29A1 SLC2A1 SLC2A10 SLC30A1 SLC30A7 SLC35A1 SLC35A2 SLC35C1 SLC35E1 SLC35E2B SLC37A1 SLC37A3 SLC38A1 SLC38A10 SLC38A2 SLC39A14 SLC39A9 SLC41A2 SLC43A2 SLC44A1 SLC44A2 SLC44A5 SLC45A4 SLC4A2 SLC4A7 SLC6A6 SLC6A8 SLC7A1 SLC7A11 SLC7A7 SLC8B1 SLC9A1 SLC9D1 SLCO3A1 SLCO4A1 SLFN5 SLK SLMAP SMAD3 SMARCA4 SMARCC1 SMG1 SMG5 SMG7 SMIM5 SMOX SMPD1 SMPD3 SMURF1 SMURF2 SNAP23 SNCG SNRK SNRNP200 SNRNP70 SNTB2 SNX13 SNX14 SNX33 SNX9 SOCS1 SOCS3 SOD2 SON SORBS2 SORL1 SOWAHC SOX4 SOX9 SP1 SP140L SPAG9 SPATA13 SPATA20 SPATA6L SPATS2L SPEN SPG11 SPG21 SPG7 SPINT1 SPIRE2 SPNS2 SPOPL SPPL3 SPRR1A SPRR1B SPRY4 SPTAN1 SPTBN1 SQLE SQSTM1 SRC SRCAP SREBF1 SREBF2 SREK1 SRGAP1 SRGAP2 SRP54 SRRM2 SRSF11 SRSF2 SRSF6 SS18L1 SSBP3 SSH2 SSH3 ST14 ST3GAL1 STAG2 STARD4 STAT1 STAT2 STAT3 STAT6 STEAP1 STEAP2 STEAP4 STIM1 STING1 STK10 STK11IP STK17B STK24 STK3 STK38 STK38L STK39 STK4 STK40 STOM STRN3 STRN4 STS STT3B STX16 STX1A STX3 STX7 SUGP2 SULF2 SUN1 SUN2 SUPT20H SUPT5H SUSD6 SWAP70 SYMPK SYNCRIP SYNE2 SYNJ2 SYNPO SYT12 SYTL4 SYVN1 TAB2 TAB3 TACC1 TAF13 TAF1D TANC1 TANC2 TAOK1 TAOK2 TAOK3 TAP1 TAPBP TARDBP TASOR TBC1D1 TBC1D15 TBC1D17 TBC1D20 TBC1D2B TBC1D9B TBL1X TBL1XR1 TCF25 TCF7 TCIRG1 TCN2 TEAD1 TECPR1 TELO2 TENT2 TENT5A TEP1 TES TET2 TFAP2A TFCP2L1 TFRC TGFA TGFBR1 TGM2 TGOLN2 THADA THBD THOC2 THRB THSD4 TIA1 TICAM1 TIMP2 TINAGL1 TJAP1 TJP1 TJP2 TLCD5 TM7SF2 TM9SF2 TM9SF4 TMBIM1 TMBIM6 TMC6 TMC7 TMC8 TMCC1 TMCC3 TMED4 TMED7 TMEM106B TMEM120B TMEM123 TMEM127 TMEM131 TMEM132A TMEM154 TMEM158 TMEM165 TMEM168 TMEM170A TMEM181 TMEM184A TMEM184B TMEM185A TMEM245 TMEM259 TMEM33 TMEM41A TMEM41B TMEM43 TMEM44 TMEM63A TMEM63B TMEM65 TMEM87A TMEM87B TMEM88 TMEM8B TMF1 TMOD3 TMPRSS2 TMPRSS3 TMTC2 TMUB2 TNFAIP1 TNFAIP2 TNFAIP3 TNFAIP8 TNFRSF10A TNFRSF10B TNFRSF10D TNFRSF11A TNFRSF12A TNFRSF1A TNFRSF21 TNFRSF25 TNFSF15 TNFSF9 TNIK TNIP1 TNK2 TNKS2 TNNC2 TNPO1 TNPO2 TNRC18 TNRC6A TNRC6B TNS4 TOR4A TOX3 TP53INP2 TPBG TPCN1 TPD52L2 TPM1 TPP1 TPRG1L TRA2A TRAM1 TRAPPC10 TRIM11 TRIM15 TRIM22 TRIM25 TRIM28 TRIM29 TRIM33 TRIM38 TRIM41 TRIM44 TRIM52 TRIM56 TRIM66 TRIM8 TRIO TRIOBP TRIP10 TRIP12 TRMT13 TRPC4AP TRPM7 TRPS1 TSC2 TSC22D2 TSC22D4 TSHZ2 TSPAN11 TSPAN14 TSPAN31 TSPAN32 TSPAN5 TTC14 TTC17 TTC39B TTC7A TTC9 TTI2 TTL TTLL3 TTPAL TTYH3 TUBGCP2 TUFT1 TUG1 TXNRD1 TYK2 TYMP U2AF2 UACA UBA1 UBA6 UBA7 UBALD2 UBAP2 UBASH3B UBC UBD UBE2D1 UBE2G2 UBE2H UBE2M UBE2R2 UBE2Z UBE3C UBE4A UBL3 UBN2 UBQLN2 UBR2 UBR3 UBR4 UBR5 UBXN7 UEVLD UGCG UHMK1 UHRF2 ULK1 UNC13D UNC93B1 UNKL URI1 USF2 USO1 USP15 USP25 USP32 USP33 USP34 USP36 USP4 USP53 USP54 USP7 USP9X UVSSA VASN VASP VCAN VCL VCPIP1 VEGFA VEZF1 VEZT VHL VMP1 VOPP1 VPS13A VPS13C VPS13D VPS35 VPS35L VPS37B VPS41 VPS4B VPS53 VPS8 VRK3 VSIG10 VSIR VWA5A WASF2 WASHC4 WASL WBP1L WDFY1 WDFY3 WDR1 WDR11 WDR26 WDR55 WDR59 WDR6 WDR82 WFDC3 WFS1 WIPF2 WLS WNK1 WNT10A WNT7A WNT7B WSB1 WSB2 WWC1 WWC2 WWTR1 XAF1 XDH XIAP XPO1 XRN1 YAP1 YES1 YIPF6 YKT6 YOD1 YPEL2 YPEL3 YTHDF1 YTHDF3 YWHAZ ZBTB1 ZBTB20 ZBTB35 ZBTB38 ZBTB43 ZBTB44 ZBTB7A ZC2HC1A ZC3H11A ZC3H12A ZC3H18 ZC3H4 ZC3HAV1 ZCCHC2 ZCCHC8 ZDHHC13 ZDHHC14 ZDHHC21 ZDHHC5 ZDHHC7 ZDHHC9 ZFC3H1 ZFP36 ZFP36L1 ZFYVE16 ZFYVE21 ZFYVE27 ZKSCAN1 ZMIZ2 ZMPSTE24 ZMYM2 ZMYND8 ZNF106 ZNF117 ZNF12 ZNF121 ZNF165 ZNF185 ZNF207 ZNF217 ZNF224 ZNF267 ZNF274 ZNF276 ZNF292 ZNF3 ZNF320 ZNF335 ZNF430 ZNF440 ZNF451 ZNF493 ZNF514 ZNF532 ZNF562 ZNF587 ZNF598 ZNF609 ZNF638 ZNF655 ZNF701 ZNF75A ZNF791 ZNF827 ZNF83 ZNF91 ZNFX1 ZNG1F ZNRF1 ZRANB1 ZRANB2 ZSWIM4 ZSWIM6 ZSWIM8 ZYG11B ZYX ZZEF1
Column: Table_1.xlsx-Cluster_2-Genes
Caption: MEG + metastatic cancer cell cluster, we input the significant differentially expressed genes ( **Supplemental Table 1**)  Click here for additional data file

Paper: PMC8155708 (part 2 of 3)
